Gene lists read by software from the paper's tables and supplementary files (Rummagene). Names were converted to human gene symbols, whatever the organism studied; row order is not kept.

Genes (13): ADGRV1, ASPM, CACNA1D, DRD2, GRIA2, GRIN2A, GRM1, LHX2, MCF2, NEFL, PTPRF, RAI1, SYCP1
Column: gb-2010-11-6-r68.nxml--Locus
Caption: [29]. Four genes are present on both lists: ASPM, GRIN2a, DRD2, and LHX2 (Table **6**)  Genes implicated in neurobehavioral evolution by converging lines of evidenceDRD2ASPMGRIN2ALHX2GPR98MCF2NEFLGRIA2CACNA1DPTPRFRAI1GRM1SYCP1

Paper: PMC2911116
